Source: Rummagene, which extracts columns of genes from supplementary tables. Genes are given as human symbols even where the study used another organism, and not in the table's order.

Genes (9): CD177, CHIT1, IL1RN, LCN2, MAG, MMP9, NFE2, S100A8, S100A9
Column: 41467_2025_Article_65552.nxml-Table_1-Biomarkers; 41467_2025_65552_MOESM6_ESM.xlsx-S4_4_Venn_diagram-Unnamed_7

Genes (427): ABCG2, ABI3, ACADS, ACKR1, ACSL5, ACSM4, ADAMTS1, ADAMTS8, ADAMTS9, ADAMTSL4, ADGRE2, ADGRE5, ADM, AK9, AKAIN1, ALAS2, ALDH3B2, ALOX5, ANGPTL4, ANKRD61, APOBEC3A, APRT, ARHGAP19, ARHGAP28, ARHGAP45, ARPC1B, ARRDC2, ATF2, ATF7IP, ATOH8, ATP2B1, B3GNT5, BACE2, BAG3, BATF3, BCL3, BCL6B, BOC, BTBD8, C1QA, C1QB, C1QC, C1S, C3, CAPG, CAPRIN2, CAPS, CARD14, CAVIN4, CBLN4, CCBE1, CCNG1, CCR2, CD14, CD163, CD177, CD300LG, CD37, CD63, CD81, CDC42EP2, CDH17, CDK2AP2, CDKN1A, CEBPB, CEBPD, CELSR1, CFP, CHGB, CHIT1, CHRDL2, CHRM3, CHST2, CHST3, CLCN7, CLDN11, CNTFR, CNTNAP2, COLEC12, COMTD1, CORO1A, CRISPLD2, CRLF3, CRYAB, CRYBA2, CSF2RB, CSF3R, CTSZ, CXCL12, CXCR1, DCLK1, DDHD1, DDIT4, DEFB124, DEPP1, DESI1, DHRS4, DLEC1, DMTF1, DNAAF19, DRC9, EIF4EBP1, EIF5A, ELAVL2, ELF4, EMP1, EPC2, EPHA2, ESS2, EXPH5, FAAP100, FABP2, FAM107A, FCAR, FCGR1A, FCGR2A, FCN1, FERMT3, FES, FGD2, FGD3, FGF14, FGR, FKBP5, FLVCR2, FOSL2, FOXP2, FOXQ1, FPR1, FPR2, FZD1, GABRA1, GADD45B, GADD45G, GAPT, GAS2L2, GCC2, GGT5, GLIS2, GLIS3, GLTPD2, GMIP, GNA15, GORAB, GPCPD1, GPR146, GPR4, GPSM3, H2AC21, H3C15, HAL, HBA1, HBB, HCK, HCLS1, HERC6, HK2, HMGN3, HMGXB4, HMOX1, HOXB9, HOXC6, HOXD8, HSPB1, HSPB8, HTRA4, ICAM1, IGFBP6, IGSF10, IL10RA, IL1B, IL1RN, IL21R, IL27, IL4R, INPP5F, INTS5, IRF1, IRF7, IRF9, ISL2, ITGA5, ITGAM, ITGB2, ITGB4, ITGBL1, JAK3, JUNB, KCNH3, KCNIP4, KCNK12, KCNK13, KCNK5, KIF18B, KLF6, KLHDC7B, LAIR1, LAIR2, LAMC2, LAT2, LBX1, LCN2, LETM2, LFNG, LILRA3, LILRA5, LIPE, LMO3, LNP1, LRP10, LRRC17, LRRN3, LRRTM4, LSP1, LST1, MAG, MAP4K1, MASP1, MCTP2, MED25, MEF2B, MEP1B, MIER2, MIS18A, MMP25, MMP9, MNMIP1, MOGAT1, MSANTD1, MTHFD2, MVP, MYBL1, MYD88, MYH2, MYO1F, MYOG, MYSM1, NAGS, NCF1, NCF4, NCKAP5L, NDRG1, NEMP2, NFAM1, NFE2, NFKB2, NFKBIA, NKX6-2, NLRC5, NOS3, NPAP1, NPPC, NR1H3, NUBP2, NUPR2, OMG, OPALIN, OR2A1, ORAI1, ORC3, OSGIN1, OSM, OXGR1, P2RY12, P2RY2, P2RY6, PADI4, PAK4, PCBD1, PDE2A, PDIA4, PER1, PGF, PHYHD1, PIK3AP1, PLG, PLIN3, PLOD1, PLOD3, POLR1F, PPDPF, PPIG, PPP1R18, PRC1, PSME3IP1, PTER, PTN, PUS7L, PYCARD, PYGL, R3HDM4, RAB3IL1, RAC2, RAMP3, RASD1, RAVER1, RBM12, RBM27, RCN3, RESF1, RESP18, RET, RGS19, RGS20, RGS8, RHBDF2, RNF207, ROR2, RP1, RRP1, RTEL1, RUNX3, S100A8, S100A9, SAMD11, SAMD13, SASH3, SBNO2, SDC4, SDS, SECTM1, SELENOM, SELL, SEMA3F, SEMA3G, SERPINF1, SERPINF2, SERPING1, SERTAD1, SERTAD3, SH3BP1, SH3TC1, SHOC2, SHROOM1, SIGLEC10, SIGLEC11, SIGLEC14, SIGLEC9, SIK1, SIPA1, SLA, SLC11A1, SLC13A5, SLC14A1, SLC16A3, SLC17A9, SLC1A5, SLC28A3, SLC2A5, SLC31A2, SLC39A14, SLC8B1, SLCO4A1, SLPI, SOCS3, SOD3, SP7, SPDYC, SPI1, SPON2, SSX2IP, STARD8, STEAP4, STING1, STX3, STXBP2, SYNGR2, SYNJ2BP, SYT1, SYT10, TAF2, TBX18, TEX15, TEX22, TGM2, THOC2, TIMELESS, TM4SF1, TMED1, TMEM140, TMEM165, TMEM176A, TMEM256, TMEM95, TMIGD3, TMT1A, TNF, TNFRSF10C, TRIB3, TRIM11, TRIP4, TSC22D3, TSC22D4, TSGA10, TSPO, TSR3, TSSC4, TXNIP, TYROBP, TYW5, UACA, UMAD1, UPP1, VASP, VAV1, VSIR, VSNL1, VSTM2B, VWA1, WAS, WDFY4, WDR81, WNK3, ZBTB42, ZC3H12A, ZDHHC24, ZFP36, ZFPM2, ZNF441, ZNF469, ZNF555, ZNF567, ZNF579, ZNF597, ZNF619, ZNF883, ZRANB2
Column: 41467_2025_65552_MOESM6_ESM.xlsx-S4_1_Macaque_Brainstem_DEGs-Unnamed_1

Genes (2150): A2M, A4GALT, AAGAB, ABCA13, ABCA6, ABCB6, ABCC12, ABCD1, ABCG1, ABCG2, ABCG4, ABHD14A, ABHD14B, ABHD4, ABLIM2, ABLIM3, ACADM, ACER2, ACHE, ACKR1, ACOD1, ACOT11, ACP1, ACP2, ACP3, ACSBG1, ACSL1, ACSL4, ACSL6, ACSM3, ACTMAP, ACTR1B, ACVR1, ACVR1B, ADAM15, ADAM17, ADAM23, ADAM28, ADAMDEC1, ADAMTS10, ADAMTS14, ADAMTSL4, ADAP2, ADAR, ADCY4, ADCY5, ADCY6, ADCY9, ADD2, ADGRG1, ADGRG3, ADGRG5, ADGRG6, ADIPOR1, ADORA3, ADPRH, ADRA2A, ADRB2, ADTRP, AFAP1L1, AFAP1L2, AGAP1, AGFG1, AGFG2, AGO2, AGPAT3, AGRN, AGTPBP1, AGTRAP, AHNAK2, AHR, AHSP, AICDA, AIM2, AIP, AK7, AK9, AKAP19, AKIRIN2, AKR1B1, AKR1B15, AKT1, AKT1S1, ALAS2, ALDH1A2, ALDH2, ALDH3B1, ALDOA, ALKAL2, ALOX12, ALOX5, ALOX5AP, ALPK1, ALPL, AMFR, AMIGO1, AMOTL2, AMY2B, ANGEL1, ANGPT1, ANK1, ANKDD1B, ANKH, ANKRD22, ANKRD46, ANKRD6, ANKRD9, ANKS6, ANLN, ANO10, ANTXR2, ANXA11, ANXA3, ANXA5, ANXA7, AP1B1, AP1S2, AP2M1, AP3B2, AP3S1, AP5B1, APBB1, APBB2, APMAP, APOBEC3A, APOBEC3B, APOBEC3C, APOBEC3F, APOBEC3G, APOBEC3H, APOL1, APOL2, APOL6, APP, AQP1, AQP3, AQP9, ARAP1, ARG2, ARHGAP18, ARHGAP21, ARHGAP6, ARHGDIB, ARHGEF10L, ARHGEF11, ARHGEF12, ARHGEF15, ARHGEF37, ARHGEF5, ARID3A, ARL4A, ARL4C, ARMCX4, ARPC1B, ARRB2, ARSA, ART4, ASAP2, ASAP3, ASB9, ASCC2, ASPHD2, ASPM, ASTE1, ATF4, ATF5, ATG16L1, ATG3, ATOSB, ATOX1, ATP11A, ATP11B, ATP13A3, ATP1A3, ATP2A2, ATP2C1, ATP6AP2, ATP6V0A1, ATP6V0C, ATP6V0D1, ATP6V1A, ATP6V1D, ATP8A2, ATP8B2, ATP9A, ATXN1, AUNIP, AURKB, AUTS2, AVPR2, AXIN2, AXL, AZU1, B3GALNT1, B3GAT3, B3GNT8, B4GALT5, BABAM1, BACE1, BACE2, BAIAP2L2, BAIAP3, BAK1, BATF, BATF2, BAZ1A, BBS9, BCAM, BCAP29, BCAS4, BCL11B, BCL2A1, BCL2L1, BCL2L14, BCL2L2, BCL3, BCL6, BCL9L, BCOR, BDH2, BDKRB2, BEND7, BID, BIN2, BIRC2, BIRC5, BLOC1S1, BLVRB, BMAL2, BMF, BMP1, BMP2K, BMP6, BMP8A, BMPR1B, BMX, BNIP2, BNIP3L, BPGM, BPI, BRAP, BRCA2, BRD2, BRI3, BRPF3, BSCL2, BSDC1, BSG, BST1, BTBD6, BTBD8, BUB1, BUB3, C16orf46, C19orf38, C1QA, C1QB, C1QC, C1RL, C1orf116, C1orf21, C1orf226, C2, C21orf91, C2orf42, C3, C3AR1, C5, C5AR1, C5AR2, C9orf40, C9orf72, C9orf78, CA1, CA13, CA2, CA4, CA5B, CA8, CABP5, CALCOCO2, CALD1, CALHM2, CALU, CAMK1D, CAMP, CAMTA2, CAPZA1, CARD16, CARD19, CARS1, CASC3, CASP1, CASP2, CASP4, CASP5, CASZ1, CAVIN3, CBFA2T2, CBL, CBX7, CCDC136, CCDC70, CCDC71L, CCDC88B, CCDC9B, CCL15, CCL23, CCL3L3, CCL4, CCM2L, CCNB2, CCND1, CCND3, CCNDBP1, CCNE2, CCR2, CCR4, CCR6, CCRL2, CD101, CD109, CD151, CD163, CD163L1, CD177, CD1B, CD1D, CD200, CD200R1L, CD24, CD247, CD27, CD274, CD300A, CD300C, CD300E, CD300LD, CD3E, CD40LG, CD5, CD55, CD5L, CD6, CD63, CD74, CD86, CD8A, CD8B, CD9, CD96, CDA, CDC20, CDC27, CDC42BPA, CDC42BPG, CDC42EP3, CDC45, CDCA2, CDCA3, CDCA5, CDH17, CDH23, CDK1, CDKN1C, CDKN2B, CDKN2C, CDKN2D, CDON, CDT1, CEACAM3, CEACAM6, CEBPB, CEBPD, CELSR2, CENPA, CENPF, CENPV, CEP20, CEP43, CEP55, CEP78, CFAP20, CFAP69, CFAP97, CFLAR, CGAS, CHD5, CHD6, CHIT1, CHMP2A, CHMP4B, CHMP5, CIMAP1B, CIRBP, CIROZ, CISH, CIT, CKAP4, CLCN4, CLCN5, CLDN15, CLDN5, CLEC10A, CLEC2D, CLEC4D, CLEC4G, CLEC5A, CLEC9A, CLIC1, CLIC2, CLIC5, CLK1, CLPSL1, CLSPN, CLSTN1, CLU, CMA1, CMAS, CMC1, CMKLR1, CMPK2, CMTM1, CMTM5, CNDP2, CNNM3, CNOT6L, COL11A1, COL15A1, COL16A1, COL17A1, COL4A6, COL5A1, COPS7B, COQ10A, COQ8A, CORO1B, CORO2A, CORO2B, COX17, COX5B, COX7B, COX8A, CP, CPA3, CPE, CPEB4, CPNE4, CPQ, CPT1A, CR1L, CR2, CRACD, CRAT, CREB5, CREG1, CRELD2, CRISPLD2, CRY2, CRYBB1, CSF1, CSPG5, CSTA, CSTB, CTH, CTLA4, CTNND1, CTSA, CTSB, CTSC, CTSD, CTSE, CTSF, CTSK, CTSL, CTSW, CTSZ, CTTN, CUX1, CUX2, CXCL10, CXCL11, CXCL3, CXCL8, CYBA, CYBB, CYFIP1, CYP27A1, CYP2F1, CYP2S1, CYP2U1, CYP3A5, CYP4F3, CYP51A1, CYSLTR2, DAB1, DACT1, DACT3, DAGLA, DAPP1, DBP, DCAF10, DCAF12, DCAF6, DCLRE1A, DCLRE1B, DCUN1D1, DDI2, DDIT4, DDX10, DDX27, DDX54, DDX60L, DECR1, DEF8, DENND1A, DENND4A, DENND5B, DEPDC1, DESI1, DGKD, DGKG, DHCR24, DHPS, DHRS3, DIPK1B, DIRAS2, DISP1, DLG4, DLGAP1, DLGAP4, DLGAP5, DLK1, DMD, DMTN, DMXL2, DNAAF11, DNAI2, DNAJB4, DNAJC6, DNASE1L1, DNASE2, DNASE2B, DNMBP, DOK3, DOK6, DPH3, DPY19L3, DRD1, DSCC1, DTX1, DTX3L, DUSP3, DYNC2H1, DYNLRB1, DYNLT1, DYRK2, DYSF, E2F1, E2F2, E2F7, E2F8, ECH1, ECM1, EDARADD, EEF1A2, EEF1G, EEIG1, EEPD1, EFCC1, EFR3A, EGF, EGR2, EGR3, EHBP1L1, EHD1, EHD2, EHD3, EHMT2, EIF2AK2, EIF3D, EIF3G, EIF3K, EIF4A3, EIF4E3, ELF4, ELL2, ELL3, ELOVL3, ELP1, EMB, EMC8, EMILIN3, EMP1, ENDOD1, ENG, ENHO, ENO1, ENTPD3, EOMES, EPAS1, EPB42, EPG5, EPOR, EPS8, EPSTI1, EPX, ERCC6L, ERMAP, ERO1A, ESAM, ESCO2, ESPL1, ESRRA, ESYT2, ETS1, ETV6, ETV7, EXOC3L4, EXOSC7, EYA2, EZH1, F12, F13A1, F2RL3, F8A1, FABP7, FADS1, FADS2, FAM111A, FAM111B, FAM120A, FAM120AOS, FAM13A, FAM20A, FAM241A, FAM81A, FAM89A, FAM89B, FAS, FAXDC2, FBL, FBXL5, FBXO30, FBXO32, FBXO34, FBXO6, FBXO7, FBXO9, FBXW2, FCAR, FCER1A, FCER1G, FCHO2, FCMR, FCN1, FCN2, FDFT1, FDPS, FECH, FEM1B, FERMT3, FES, FGD4, FGD6, FGF1, FGFR3, FGFR4, FGR, FHAD1, FHDC1, FHOD1, FIG4, FKBP11, FKBP1B, FKBP8, FLACC1, FLOT1, FLT3, FLVCR2, FMNL3, FN1, FN3K, FOLR3, FOS, FOXM1, FOXO1, FOXO3, FOXO4, FPR1, FPR2, FRMD4A, FTH1, FTL, FURIN, FUT7, G0S2, G6PD, GABARAPL1, GABARAPL2, GADD45A, GADD45B, GAL3ST4, GALNT12, GALNT3, GAPDH, GAPDHS, GAREM2, GAS2L1, GAS6, GASK1B, GATA1, GATA3, GBA1, GBE1, GBP1, GBP2, GBP3, GBP6, GCA, GCH1, GCLM, GCNT1, GCNT3, GCSAML, GDAP2, GDE1, GDF15, GFI1, GFI1B, GFOD2, GGA2, GGT1, GGT5, GIMAP4, GINS2, GJA1, GLA, GLDC, GLRX, GLRX5, GLT1D1, GLUL, GMDS, GMPR, GNAZ, GNG10, GNG11, GNLY, GNPAT, GNS, GOLIM4, GP1BB, GP5, GP6, GP9, GPATCH2L, GPC1, GPC4, GPCPD1, GPD2, GPNMB, GPR15, GPR153, GPR160, GPR176, GPR183, GPR68, GPR84, GPR88, GPRIN2, GPRIN3, GPX1, GPX4, GRAMD1A, GRB10, GRHL1, GRINA, GRM4, GRN, GSAP, GSDMC, GSDMD, GSE1, GSN, GSR, GTSE1, GUCD1, GUCY1A1, GUCY1B1, GYG1, GYPA, GYS1, GZMH, H2AC13, H2AC19, H2AC4, H2AC6, H2AC8, H2BC11, H2BC12, H2BC18, H2BC21, H2BC5, H2BC9, H3C13, H3C2, H3C4, H4C12, H4C8, HACD4, HADHB, HASPIN, HAVCR2, HBB, HBG2, HBM, HBQ1, HBS1L, HBZ, HCK, HDAC11, HDAC4, HEATR9, HEBP1, HELB, HELZ2, HEPACAM2, HERC5, HGD, HIF1A, HIP1, HIPK1, HIVEP3, HK1, HK3, HLTF, HM13, HMBS, HMGB3, HMGCS1, HMGN2, HMGN3, HMOX1, HNRNPA0, HOOK3, HOXA1, HP, HSBP1L1, HSD17B12, HSD3B7, HSPA5, HTATIP2, HUS1, HYAL3, HYCC2, ICA1, ICAM1, ICAM4, ID2, ID3, IDH3B, IDI1, IDO1, IFFO2, IFI27, IFI35, IFI44, IFI6, IFIH1, IFIT1B, IFIT3, IFNAR1, IFNAR2, IFNG, IFNGR2, IFNLR1, IFRD1, IFRD2, IFT172, IGF2BP2, IGF2BP3, IGF2R, IGFBP2, IHO1, IL10, IL10RA, IL10RB, IL11RA, IL15RA, IL16, IL17RA, IL18, IL18BP, IL18RAP, IL1B, IL1R2, IL1RN, IL21, IL21R, IL27, IL2RA, IL2RB, IL4I1, IL7, IL7R, IMP3, IMPDH1, INHBA, INSIG1, INSR, INSYN2A, IRAG1, IRAK3, IRAK4, IRF1, IRF7, IRF9, IRX3, ISCA1, ISG15, ITGA11, ITGA2, ITGA2B, ITGAD, ITGAM, ITGAV, ITGB2, ITGB3, ITGB5, ITK, ITLN1, ITPR1, ITPRIPL2, ITSN1, IVNS1ABP, JADE1, JADE2, JAK2, JAK3, JAKMIP2, JCHAIN, JMJD1C, JOSD2, JUN, JUNB, KANK2, KANSL1, KANSL2, KAT2B, KAT6B, KCND1, KCNE1, KCNIP2, KCNIP3, KCNJ10, KCNJ15, KCNJ9, KCNN3, KCNQ5, KCTD20, KCTD7, KDM7A, KEL, KHK, KIAA0040, KIAA1671, KIF11, KIF14, KIF15, KIF18B, KIF20A, KIF24, KIF26B, KIF2A, KIF2C, KIF5B, KIFC1, KLF1, KLF12, KLF5, KLHDC7B, KLHDC8A, KLHL2, KLRB1, KLRC3, KLRC4, KLRD1, KLRF1, KLRG1, KMO, KMT5C, KNL1, KNTC1, KYNU, L1CAM, LACTB, LAG3, LAIR1, LAMC1, LAP3, LASP1, LAX1, LBR, LCN2, LDB1, LDB2, LDB3, LDHA, LDLR, LDLRAP1, LEF1, LGALS3BP, LGR4, LIG1, LIG4, LILRA1, LILRA2, LILRB1, LILRB4, LIMK2, LIMS1, LINS1, LIPG, LITAF, LMLN, LMTK2, LONRF1, LOXL3, LPCAT2, LPCAT4, LPIN2, LPP, LRIG1, LRP10, LRP11, LRP8, LRRK2, LRRN1, LRRN3, LTA4H, LTB4R, LTBP1, LTBR, LUZP1, LY6D, LY6G6F, LY96, LYL1, LYPD8, LYPLA1, LYSMD2, MACO1, MADD, MAFG, MAG, MAGEH1, MAGIX, MAMDC2, MAML2, MAMLD1, MAN1C1, MAOA, MAP1A, MAP1S, MAP2K3, MAP2K6, MAP3K11, MAP3K14, MAP3K15, MAP3K20, MAP3K4, MAP3K7CL, MAPK11, MAPK12, MAPK14, MAPT, MARCHF1, MARCHF2, MARCHF8, MARCHF9, MARCO, MARK3, MATK, MBNL2, MBNL3, MBOAT1, MBOAT2, MBP, MCEMP1, MCM10, MCM4, MCTP1, MEF2C, MEGF9, MELK, METTL4, MFAP3L, MFHAS1, MFNG, MFSD1, MFSD2B, MGAM, MID1IP1, MIDN, MIMS2, MINDY1, MINK1, MITD1, MKI67, MKLN1, MKNK1, MKRN1, MMP1, MMP8, MMP9, MMRN1, MN1, MOB1A, MOB1B, MOB3B, MOCOS, MOSPD2, MPC1, MPHOSPH8, MPIG6B, MPO, MPP1, MPP2, MPST, MR1, MRAS, MROH7, MRPL27, MRPS6, MS4A4A, MS4A6E, MSMO1, MSR1, MSRA, MSRB1, MSRB3, MT2A, MTARC1, MTCH2, MTF1, MTHFD2, MTHFD2L, MTHFR, MTPN, MTRES1, MVP, MX1, MX2, MXI1, MYADM, MYADML2, MYBL2, MYCT1, MYD88, MYEOV, MYH10, MYH14, MYL4, MYL6, MYL6B, MYL9, MYLIP, MYLK, MYO1D, MYO1E, MYO7B, MYOF, MYORG, NAAA, NABP1, NACC2, NAIP, NAP1L1, NAP1L5, NAPA, NAPRT, NARF, NATD1, NBEAL2, NCALD, NCAM1, NCF1, NCK2, NCKAP1, NCKAP5, NCOA4, NCR1, NCR3, NDUFAF2, NECAP1, NECTIN1, NECTIN2, NEGR1, NEK2, NENF, NEURL1B, NEXN, NFATC2, NFATC3, NFE2, NFIX, NFKB2, NFKBIA, NFKBIE, NFKBIZ, NFYB, NHLRC2, NHSL1, NIBAN1, NIBAN2, NIN, NKD2, NKIRAS2, NLK, NLRC3, NLRC4, NLRC5, NLRP14, NMI, NMUR1, NOD2, NOP56, NOSTRIN, NOTCH1, NPDC1, NPL, NPPA, NPRL2, NPRL3, NPTN, NR1D1, NR1D2, NR1H2, NR2E1, NR3C2, NR4A2, NRAS, NRGN, NSA2, NSG2, NT5C3A, NT5M, NUAK1, NUB1, NUCLEOLIN, NUDCD3, NUDT22, NUDT4, NUF2, NUP58, NUSAP1, NXPH3, OAS2, OAS3, OASL, ODC1, OGN, OLFM4, OLFML2B, OLIG2, OR2W3, ORC1, ORM1, OSBPL10, OSBPL5, OSGIN1, OSM, OSMR, OTUD1, OTULINL, P2RX1, P2RY14, P3H2, PACS1, PADI4, PAFAH2, PAIP2B, PAQR5, PAQR9, PARD3, PARP10, PARP11, PARP14, PARP3, PARP9, PARVB, PARVG, PATZ1, PBX1, PBXIP1, PCCB, PCDH1, PCDH12, PCGF3, PCGF5, PCK2, PCNX4, PCSK6, PDCD1, PDCD10, PDCD1LG2, PDCD4, PDE3A, PDE3B, PDE4A, PDE5A, PDE6H, PDE7A, PDE8B, PDGFB, PDGFD, PDK1, PDK4, PDLIM7, PDZK1IP1, PEAK1, PEAK3, PEAR1, PEBP1, PER2, PER3, PF4V1, PFDN5, PFKFB2, PFKFB3, PFKFB4, PFKP, PGA4, PGAM1, PGAP1, PGAP3, PGAP6, PGGHG, PGK1, PGLYRP1, PHACTR2, PHC1, PHC2, PHF11, PHF20, PHF21A, PHOSPHO1, PHTF1, PI16, PICALM, PID1, PIDD1, PIGC, PIK3AP1, PIK3CB, PIK3IP1, PIK3R1, PIK3R6, PIM1, PIM2, PIM3, PINK1, PISD, PKHD1L1, PKIG, PKLR, PKM, PKMYT1, PLA2G15, PLA2G2D, PLA2G4C, PLAAT3, PLAAT4, PLAC8, PLAGL2, PLAU, PLAUR, PLBD1, PLCB2, PLCD1, PLCL2, PLD4, PLEC, PLEK, PLEKHB1, PLEKHG3, PLEKHG5, PLEKHM3, PLEKHO1, PLEKHO2, PLIN2, PLIN3, PLK1, PLK2, PLLP, PLP2, PLPP3, PLS3, PLSCR1, PLVAP, PLXDC1, PLXNA2, PLXNB3, PLXND1, PNP, PNPLA2, POC1B, PODXL, POLD3, POLR1E, POLR1G, POMGNT2, POMP, POU2F2, POU6F1, PPBP, PPFIA4, PPFIBP2, PPIC, PPIF, PPM1A, PPP1R10, PPP1R15A, PPP1R3B, PPP1R3D, PPP2R2B, PPP2R5B, PRAM1, PRC1, PRCP, PRDM4, PRDM8, PRDX2, PRDX6, PRIMA1, PRKACB, PRKAR2B, PRKCD, PRKCH, PRKD3, PRKG1, PRKX, PRMT1, PRNP, PROK2, PROS1, PRRC2B, PRRG4, PRRT2, PRSS21, PRSS23, PRTFDC1, PSIP1, PSMA6, PSMB2, PSMB3, PSMB6, PSMB8, PSMB9, PSMC2, PSMD4, PSMD9, PSME2, PSME4, PSTPIP2, PTAFR, PTCHD1, PTDSS1, PTEN, PTGDR2, PTGER2, PTGES, PTGR1, PTGS1, PTK2, PTK2B, PTMA, PTMS, PTPN1, PTPN12, PTPN13, PTPN4, PTPRJ, PTPRK, PTPRS, PTX3, PVRIG, PXT1, PYCARD, PYGL, PYHIN1, QPCT, R3HCC1, R3HDM4, RAB13, RAB1A, RAB20, RAB27B, RAB39A, RAB3D, RAB3GAP2, RAB3IL1, RAB3IP, RAB5A, RAB6B, RAD54L, RAI1, RALGAPA2, RALGDS, RAMP1, RAMP2, RANBP10, RAP1A, RAP2A, RASGEF1A, RASGRP4, RASL10A, RASSF1, RASSF6, RBM38, RBM4B, RBPMS2, RBX1, RCAN3, RDH12, RECQL4, RELB, RELL1, RELT, RENBP, RETN, RFTN1, RGS19, RGS3, RGS6, RGS9, RHAG, RHBDF2, RHEX, RHOC, RHOH, RHOQ, RIGI, RILPL2, RIMS3, RIOK3, RIPK3, RIPOR3, RLF, RMND5A, RNASE2, RNASE3, RNF10, RNF11, RNF113A, RNF115, RNF122, RNF125, RNF144A, RNF144B, RNF152, RNF182, RNF19B, RNF220, RNF6, RNH1, ROBO2, ROMO1, ROR2, RORA, RORC, RPA1, RPA2, RPL10, RPL10A, RPL11, RPL13, RPL13A, RPL14, RPL19, RPL22, RPL27, RPL27A, RPL29, RPL3, RPL31, RPL35, RPL41, RPL5, RPL6, RPL8, RPS13, RPS14, RPS16, RPS17, RPS18, RPS21, RPS24, RPS27, RPS28, RPS3, RPS5, RPS8, RRAGD, RRAS, RRAS2, RRM2, RRP12, RSL24D1, RSPH3, RSU1, RTN2, RTN4, RTN4RL2, RUNDC3A, RUNX2, RUNX3, RWDD3, RXRG, S100A12, S100A16, S100A2, S100A6, S100A8, S100A9, S100P, S1PR1, S1PR5, SAMD14, SAMD3, SAMD9L, SAMSN1, SARAF, SASH1, SBF2, SBNO2, SC5D, SCARF1, SCD, SCIN, SCML4, SCO2, SCRN1, SCUBE3, SCYL2, SDAD1, SDC3, SDHB, SEC14L5, SEC24A, SEC24D, SELENBP1, SELENOI, SELENOK, SELENOP, SELL, SELP, SEMA4C, SEMA5B, SEMA7A, SEPTIN1, SEPTIN3, SEPTIN5, SERF2, SERPINA1, SERPINA5, SERPINB1, SERPINE1, SERPING1, SERTAD1, SESTD1, SF3A1, SF3A3, SFMBT2, SGF29, SGO2, SGSH, SGTB, SH2D1A, SH2D1B, SH3BGRL3, SH3BP5, SH3RF1, SHC2, SHOC2, SHROOM3, SHROOM4, SIAH2, SIAH3, SIGLEC11, SIGLEC14, SIGLEC5, SIGLEC9, SIRAL2, SIRPB1, SIRPB2, SKA1, SKAP1, SKAP2, SLA, SLAMF9, SLC11A2, SLC13A4, SLC16A1, SLC16A10, SLC16A3, SLC18A2, SLC18B1, SLC1A4, SLC1A5, SLC1A6, SLC22A16, SLC22A4, SLC25A20, SLC25A24, SLC25A27, SLC25A29, SLC25A37, SLC25A38, SLC25A39, SLC26A11, SLC26A3, SLC26A4, SLC26A8, SLC28A3, SLC2A10, SLC2A13, SLC2A14, SLC2A3, SLC2A4RG, SLC2A6, SLC30A1, SLC36A1, SLC38A11, SLC39A1, SLC39A8, SLC40A1, SLC43A1, SLC43A3, SLC4A1, SLC4A7, SLC51A, SLC6A4, SLC6A9, SLC71A2, SLC7A5, SLC7A7, SLCO2B1, SLCO4A1, SLCO4C1, SLFN11, SLFN12, SLFN14, SLMAP, SMAD1, SMAD7, SMARCA2, SMIM1, SMIM3, SMOX, SMPD3, SMPDL3A, SNCA, SNCB, SNX10, SNX18, SNX19, SNX25, SNX3, SNX9, SOCS1, SOCS3, SOD2, SORT1, SOX6, SP100, SP6, SPAG5, SPARC, SPC25, SPI1, SPIN4, SPINK2, SPNS3, SPOUT1, SPP1, SPPL2A, SPRY2, SPSB3, SPSB4, SPTA1, SPTB, SQLE, SQOR, SRC, SRD5A3, SREBF1, SREBF2, SRPK1, SRPK2, SRPK3, SRXN1, SSH3, SSRP1, SSX2IP, ST3GAL1, ST6GALNAC4, ST7, ST8SIA1, STAB1, STAG3, STARD4, STARD7, STAT1, STAT2, STAT3, STAT4, STEAP3, STING1, STK3, STK39, STK40, STN1, STOM, STON2, STRADB, STS, STX11, STX1A, STXBP2, STXBP5, STXBP6, SULF2, SUV39H1, SWT1, SYN1, SYN2, SYNGR4, SYNM, SYNPO, SYNPO2, SYT15, SYT2, SYTL4, TAB3, TACC2, TAGAP, TAL1, TALDO1, TAP1, TAPBP, TARP, TARS3, TAX1BP1, TAX1BP3, TBC1D1, TBC1D2, TBC1D22B, TBC1D8, TBCEL, TCF7, TCF7L1, TCF7L2, TCIRG1, TCN2, TCOF1, TCTA, TCTN2, TDRP, TEF, TENT5C, TESC, TFDP1, TFDP2, TFE3, TFEC, TFIP11, TFPI, TFPI2, TFR2, TG, TGFB1I1, TGM2, THBD, THBS1, THBS4, THOC3, THRA, THYN1, TICAM1, TICRR, TIFA, TIGIT, TIMP1, TIMP3, TJP1, TK1, TLCD4, TLE5, TLN1, TLR5, TLR7, TM4SF19, TM7SF2, TMCC2, TMED5, TMEM106A, TMEM121B, TMEM165, TMEM170B, TMEM183A, TMEM204, TMEM213, TMEM229B, TMEM245, TMEM255A, TMEM26, TMEM273, TMEM37, TMEM43, TMEM44, TMEM51, TMEM63C, TMEM91, TMLHE, TMOD1, TMOD2, TMPO, TMPRSS9, TMT1B, TNF, TNFAIP6, TNFRSF10A, TNFRSF18, TNFRSF25, TNFSF4, TNFSF9, TNIP1, TNIP3, TNRC18, TNRC6C, TNS1, TNS3, TNS4, TOMM7, TOP1, TOP2A, TP53I11, TP53INP2, TPH2, TPM1, TPM3, TPM4, TPPP, TPX2, TRAFD1, TRAK2, TRAT1, TREM2, TREML1, TREML2, TRERF1, TRIB1, TRIB3, TRIM10, TRIM15, TRIM17, TRIM21, TRIM25, TRIM28, TRIM38, TRIM45, TRIM56, TRIM58, TRIM67, TRIM7, TRIM72, TRIP12, TRPM2, TRPM6, TSC22D1, TSC22D3, TSEN54, TSPAN17, TSPAN2, TSPAN7, TSPO, TSPO2, TSPOAP1, TSR2, TST, TSTD1, TTC1, TTC28, TTC3, TTC39A, TTC39B, TTC7B, TTYH3, TUB, TUBA1A, TUBA1C, TUBA4A, TUBA8, TUBB1, TUBB2A, TUBB2B, TUBB4B, TUBGCP4, TUFM, TUSC3, TWIST2, TXN, TYMP, TYMS, UBALD2, UBASH3A, UBB, UBE2C, UBE2D1, UBE2D4, UBE2H, UBE2J1, UBE2L6, UBE2O, UBTD1, UBTF, UBXN11, UBXN2B, UBXN6, UCP2, UGP2, UHRF1, ULK1, ULK2, UNC119B, UNC93B1, UPP1, UROS, USO1, USP20, USP28, USP32, UST, VAMP2, VAMP3, VANGL1, VASP, VCAN, VCL, VCPIP1, VDR, VHL, VIPR1, VMO1, VMP1, VNN1, VNN2, VPS13B, VPS9D1, VRK2, VSIG4, VWA2, VWF, WARS1, WASF3, WBP11, WBP2, WDR13, WDR26, WDR45, WDR47, WDR54, WDR83OS, WDR91, WEE1, WFS1, WIPF1, WIPI1, WNT5A, WSB1, WSB2, WSCD1, WWTR1, XAF1, XK, XPC, XPNPEP1, XPO7, XRCC2, XRCC6, XRN1, XRN2, YIPF3, YPEL1, YPEL4, YWHAQ, ZAP70, ZBTB32, ZBTB38, ZBTB4, ZBTB46, ZBTB47, ZBTB7A, ZBTB7B, ZCCHC24, ZCCHC7, ZDHHC2, ZER1, ZFAND3, ZFP82, ZFPM2, ZG16B, ZIK1, ZMAT2, ZMYND11, ZMYND15, ZNF107, ZNF146, ZNF160, ZNF165, ZNF215, ZNF222, ZNF224, ZNF235, ZNF248, ZNF267, ZNF274, ZNF286A, ZNF3, ZNF329, ZNF331, ZNF362, ZNF366, ZNF385A, ZNF395, ZNF418, ZNF423, ZNF467, ZNF473, ZNF540, ZNF541, ZNF549, ZNF746, ZNF770, ZNF827, ZNF862, ZNFX1, ZSCAN16
Column: 41467_2025_65552_MOESM6_ESM.xlsx-S4_2_Macaque_Blood_DEGs-Unnamed_1

Genes (719): AAGAB, AAMDC, AAMP, ABRAXAS1, ABTB1, ACAT1, ACHE, ACOT1, ACP1, ACTN1, ACTN4, ACTR10, ADAT2, ADCK2, ADM2, ADNP, ADNP2, ADPRM, ADTRP, AFF3, AFG3L2, AGPAT5, AIG1, AIM2, AK2, AKAP17A, AKT2, ALPL, AMFR, ANXA11, APH1A, ARF3, ARHGAP19, ARHGEF35, ARL16, ARMCX2, ARMCX5, ARMCX6, ARPC5, ARSB, ASB1, ASCC3, ASTE1, ATP6V0A1, ATP6V0D1, ATXN10, ATXN1L, ATXN7L3, AURKAIP1, B3GALNT2, B3GNT8, BACH2, BAG5, BAP1, BCKDK, BCL11A, BCOR, BEX2, BEX4, BLCAP, BLTP3A, BNIP1, BRCC3, BRD1, BRD9, BTBD1, BTBD3, C1orf174, C1orf21, CA4, CABP4, CALU, CBLL1, CCDC125, CCDC157, CCDC6, CCDC69, CCDC9, CCNJ, CD164, CD177, CD200, CD48, CD74, CDC5L, CDH22, CDK17, CDK20, CDK2AP1, CEACAM1, CEACAM4, CEBPE, CELF2, CELSR1, CENPB, CEP20, CEP350, CEP57L1, CERCAM, CFAP119, CHD5, CHD6, CHIT1, CHMP3, CHORDC1, CHRAC1, CHST7, CIAPIN1, CIB1, CIRBP, CITED4, CLASP2, CLCN5, CLDN11, CLN3, CMTM2, CMTM7, CNNM4, CNPPD1, CNTRL, COG2, COMTD1, COQ8A, COX20, COX4I1, COX6B1, CPLX3, CPNE2, CPSF4, CPTP, CRACR2B, CRCP, CREB3L2, CREBRF, CRTC3, CRYZL1, CSF3R, CSGALNACT1, CTSB, CXCL12, CXCR1, CXCR2, CYB561A3, CYP4F8, CYSTM1, CYTH1, DACH1, DBNL, DCAF15, DCAF4, DCAF5, DCP1A, DCTD, DDX20, DDX47, DEFB124, DENND11, DENR, DHX34, DHX38, DHX40, DMAC2L, DMTF1, DNAJC21, DNAJC4, DUSP12, DVL1, DYRK2, DZANK1, E2F4, EBF1, ECPAS, EED, EEF1A1, EEF1B2, EEF2, EEFSEC, EEIG1, EFNA1, EGLN1, EHD1, EID2, EIF1, EIF2B5, EIF3F, ELAC2, ELAPOR1, ELOA, ELOF1, EML4, ENSA, ENTPD1, ERBB2, ESRRA, ETHE1, EXOC1, EXOC8, EXOSC4, FADS3, FAM117B, FAM168B, FAM3A, FANCI, FASTKD5, FBXO2, FBXO21, FGFRL1, FKBP9, FLOT1, FOXJ3, FOXK1, FOXO1, FSTL3, FUS, FXYD5, GADD45A, GADD45G, GARRE1, GAS2L2, GATAD2B, GDI1, GET3, GGT1, GGTLC1, GGTLC2, GIMAP6, GIT1, GNA12, GNE, GNG10, GNL1, GNMT, GNPDA2, GORAB, GOSR2, GPR20, GPR4, GPRASP1, GPSM3, GRAP, GRB10, GRHPR, GSK3B, GSTA4, GUCD1, GYS1, H1-3, H2AC21, H2AC7, H3C15, HACL1, HCFC1R1, HCRTR1, HCST, HECTD1, HERC6, HIC2, HINT3, HLA-DQB1, HLA-DQB2, HLA-DRA, HLA-DRB3, HLX, HMGB1, HMGXB4, HNRNPH1, HNRNPK, HNRNPU, HPCAL1, HSD3B7, HSDL2, HYAL3, IDH3B, IER5, IFT20, IGF1, IKZF2, IKZF4, IL15RA, IL18R1, IL18RAP, IL1RN, IL40, IL4R, IMMP2L, IMP3, INHBA, INTS11, IRF8, ITFG2, JADE3, KAT5, KATNA1, KBTBD2, KCNH3, KCP, KCTD17, KCTD5, KCTD9, KDELR1, KDM4C, KIAA0040, KIAA2013, KIF1C, KLF3, KLHL11, KLHL24, KLHL26, KLHL3, KRABD5, KRT23, KRTAP10-10, KXD1, KYAT3, L3MBTL3, LCN2, LDLRAD4, LDOC1, LIN37, LIN7A, LIPE, LIPT2, LRRC17, LRRC47, LRRC8B, LRRFIP2, LSM6, LTK, MACF1, MAD2L1BP, MAF1, MAG, MAGED2, MALT1, MAN1A2, MCTP2, MCUB, MED10, MED14, MED26, MED30, MEF2B, METTL21A, MGAM, MGAT1, MIEF1, MKLN1, MLLT10, MLLT3, MMP25, MMP9, MOAP1, MOB3A, MOSPD3, MRPL38, MRPS10, MRPS30, MSANTD4, MSL1, MSRB2, MTHFR, MTX1, MXD1, MYLIP, N4BP2L2, NAPB, NASP, NCF4, NDE1, NDUFS5, NECAP2, NEK1, NELL2, NENF, NFE2, NFRKB, NGDN, NHSL3, NIN, NNT, NOL9, NPB, NR1D1, NRDC, NRIP3, NRL, NRM, NSMF, NUAK2, NUCB2, NUDT22, NUP93, NXF1, OR2H1, ORM1, OSBPL2, OSBPL3, OTUD3, P3H3, PABIR3, PAPSS1, PARP8, PASK, PATZ1, PCBP2, PDCL, PDE4DIP, PDE6B, PEPD, PGAP2, PGLYRP1, PHACTR2, PHF12, PHF2, PHF20L1, PHLDB3, PI4KA, PID1, PIGS, PIN4, PIP4P1, PITPNA, PLAA, PLBD1, PLEKHA2, PLEKHA3, PLEKHJ1, PLEKHN1, PLOD1, PNO1, POGZ, POLDIP3, POLR1C, POLR1D, POLR2L, POLR3F, PPA2, PPCS, PPIA, PPM1D, PPP1R3G, PPP4R2, PRDM1, PRELID1, PRKAB1, PRKAG3, PRKAR1A, PSMA1, PSMD1, PSMD9, PSME4, PSMF1, PSTPIP1, PTPN11, PUDP, PUS7L, PWWP2A, QPCT, QSOX2, QTGAL, RAB36, RAB3D, RAB44, RAB7A, RABGGTA, RAI1, RAPGEF1, RASA3, RBBP4, RBM12, RBM3, RBM4, RBM48, RBSN, RBX1, RCBTB1, RCN3, RECQL, RELA, REPS1, REPS2, RFTN1, RFX2, RFX7, RMDN1, RNASE1, RNASE3, RNF114, RNF207, RNF4, RNPS1, ROPN1L, RPL10, RPL18A, RPL22, RPL38, RPL39, RPP38, RPS15A, RPS29, RPS3A, RPS6KB1, RPSA, RSPH9, RTCB, RTL6, RTN3, S100A12, S100A8, S100A9, S100P, SCML1, SELENOH, SELENOI, SELENOM, SEMA7A, SEPTIN14, SERF2, SERPINB9, SERPINF2, SESN2, SETD6, SFPQ, SFT2D3, SFTPA2, SFXN5, SGPL1, SH3KBP1, SH3TC1, SHC1, SIGLEC5, SINHCAF, SIRPB1, SIRPD, SLC14A1, SLC22A7, SLC23A2, SLC26A6, SLC35F5, SLC39A10, SLC39A4, SLC44A2, SLPI, SMAD3, SMAGP, SMARCA5, SMARCD2, SMG8, SMIM12, SMNDC1, SMPD2, SMPD4, SMS, SNRPB, SNX1, SP7, SPG7, SPIN1, SPINT2, SPNS2, SPOCD1, SQOR, SRD5A1, SRRM1, SRSF8, SS18, STEAP4, STK24, STMP1, STX17, STX18, STX8, SUGP1, SUMO3, SUPT20H, SWI5, SYNC, SYNE3, SYNGR2, SYS1, TADA1, TAF11, TALDO1, TAS1R3, TASP1, TBC1D10B, TBC1D25, TBCD, TBP, TCOF1, TDG, TGIF1, THOC5, TIGD1, TLE1, TMEM11, TMEM129, TMEM138, TMEM14B, TMEM18, TMEM203, TMEM209, TMEM217, TMEM222, TMEM267, TMEM38A, TMEM41B, TMEM43, TMEM62, TMSB15B, TNFRSF10C, TNIK, TOB1, TOMM20, TP53I3, TPM4, TRAF6, TRAK1, TRAPPC1, TRAPPC13, TRMT61A, TRNT1, TRPM2, TSPAN17, TSPYL4, TTC12, TTC9C, TTYH2, TUBGCP2, TUT4, TWF2, UBASH3A, UBE2L3, UBE2Z, UBE3A, UBIAD1, UBP1, UBTD1, UCKL1, UPRT, USB1, USF3, USP10, VAC14, VAPB, VASH2, VAT1, VAV2, VKORC1, VMA22, VPS13A, VPS37D, VPS39, VSTM1, VWA1, WARS2, WASF2, WASHC2C, WASL, WBP11, WDR45B, WDR73, WDR82, WHR1, XIAP, YIPF1, YKT6, YME1L1, YRDC, ZBTB14, ZBTB43, ZBTB5, ZCCHC10, ZCCHC17, ZCCHC18, ZCCHC2, ZFAND4, ZFP30, ZGRF1, ZIK1, ZNF134, ZNF14, ZNF212, ZNF236, ZNF26, ZNF263, ZNF276, ZNF304, ZNF322, ZNF337, ZNF416, ZNF426, ZNF461, ZNF513, ZNF529, ZNF543, ZNF548, ZNF551, ZNF565, ZNF567, ZNF571, ZNF581, ZNF592, ZNF618, ZNF644, ZNF689, ZNF747, ZNF75A, ZNF773, ZNF776, ZNF780A, ZNF791, ZNF814, ZNF830, ZNF875, ZNHIT3, ZSCAN21, ZXDB, ZXDC
Column: 41467_2025_65552_MOESM6_ESM.xlsx-S4_3_Human_Blood_DEGs-Unnamed_2

Paper: PMC12658235 (part 1 of 2)
